Gene lists read by software from the paper's tables and supplementary files (Rummagene). Names were converted to human gene symbols, whatever the organism studied; row order is not kept.

Genes (6): ARTN CDKL1 CYP1B1 EDC3 FAM131A MAGI2
Column: KEPI_20_2466382.nxml-Table_3-Gene_name

Genes (5): CADM1 CDKN1A CHRNB4 KRAS ROS1
Column: KEPI_A_2466382_SM4592.xlsx-Table_S8-Unnamed_1

Paper: PMC11849931
